Paper: PMC10967197
Source: Rummagene, which extracts columns of genes from supplementary tables. Genes are given as human symbols even where the study used another organism, and not in the table's order.

Column: 12943_2024_1979_MOESM1_ESM.docx-3-Primer_names
Genes (16): YTHDF2, HEY1, IGF2BP1, CD63, IGF2BP3, AGO2, YTHDF3, NOTCH1, CD34, YTHDF1, HES1, PABPC1, CD81, CD9, NUMB, IGF2BP2
